Source: Rummagene, which extracts columns of genes from supplementary tables. Genes are given as human symbols even where the study used another organism, and not in the table's order.

Genes (8): ALDH1A1 FEN1 GBA1 KAT2A MAPK1 PKM TP53 VDR
Column: 13321_2023_Article_731.pdf-8-Targets

Paper: PMC10320911
